Paper: PMC11091268
Source: Rummagene, which extracts columns of genes from supplementary tables. Genes are given as human symbols even where the study used another organism, and not in the table's order.

Column: IJMS-49-302.nxml-Table_4-Participants_from_the_coastal_population
Genes (8): C12orf57, C2, C3, C4A, C5, C6, C7, C9
